Source: Rummagene, which extracts columns of genes from supplementary tables. Genes are given as human symbols even where the study used another organism, and not in the table's order.

Genes (9): TLR7, CD8A, TNFSF15, IFNB1, IL1B, TLR3, MYD88, IL6, CD4
Column: pone.0172275.s003.docx-0-Unnamed_0
Caption: Medians of each treatment (gene expression) per interval per group, and c values for Kruskal Wallis test.(DOCX)  Click here for additional data file

Paper: PMC5310907
